Gene lists read by software from the paper's tables and supplementary files (Rummagene). Names were converted to human gene symbols, whatever the organism studied; row order is not kept.

Genes (1178): AARS1, ABCA1, ABCA3, ABCB6, ABHD6, ABR, ACAD10, ACAD11, ACSF2, ACSS3, ACY1, ADA, ADAP1, ADCK2, ADGRD1, ADHFE1, ADM2, ADPRM, AGA, AGBL4, AGMO, AGO4, AGTPBP1, AKAP3, AKIP1, AKIRIN2, AKNA, AKTIP, ALDH1L2, ALDH2, ALKBH2, ALKBH3, ALPK1, ALYREF, AMBN, AMFR, AMIGO1, AMN1, AMOT, AMPD3, ANAPC10, ANAPC16, ANKRA2, ANKRD11, ANKRD27, ANKS6, ANP32B, ANXA9, AOX1, AP2S1, AP3M2, APLF, APOBEC3B, APOBEC3C, APOBEC3F, APOBEC3G, APPL2, ARAP3, ARHGAP25, ARHGAP31, ARHGAP44, ARHGAP9, ARHGEF2, ARHGEF6, ARL3, ARL4D, ARRB2, ARRDC4, ARSA, ARSG, ASB13, ASNS, ASS1, ATF3, ATF5, ATF6, ATP5MK, ATP6V1E2, ATR, AXL, B3GALNT1, B4GALT1, B4GALT6, B9D1, BACE1, BAIAP2L1, BBS2, BBS9, BCAS3, BEND6, BEST1, BET1, BEX1, BEX2, BFSP1, BGN, BICRAL, BLTP3A, BLVRB, BMAL1, BMI1, BOD1, BOLA1, BOLA2, BRCA1, BRD7, BRI3, BST2, BTBD8, BUD31, C15orf61, C17orf75, C18orf32, C19orf73, C1RL, C1orf21, C1orf54, C1orf74, C20orf96, C2orf15, C3, C4orf36, C6orf52, C7orf25, C8orf76, CACNA1H, CACNB2, CACNB3, CADM2, CALB2, CALCOCO2, CAMK1, CAMK2G, CAPG, CAPN2, CARF, CBX4, CCDC122, CCDC15, CCDC167, CCDC169, CCDC28A, CCDC59, CCL26, CCM2, CCND2, CD4, CD74, CD99L2, CDC42EP1, CDC42EP4, CDCA7L, CDH11, CDHR1, CDIP1, CDK18, CDK5RAP3, CDKN2A, CDPF1, CDYL2, CEBPB, CEBPG, CELF5, CENPH, CEP112, CEP120, CEP126, CEP19, CEP41, CEP44, CEP57L1, CERCAM, CFAP263, CFAP300, CFAP36, CFAP97, CHAC1, CHD3, CHEK2, CHIC2, CHMP2A, CHMP4C, CHMP6, CHN2, CHRFAM7A, CHRNB1, CIRBP, CLDN1, CLDN16, CLGN, CLHC1, CLMN, CLTRN, CLYBL, CMC1, CMTM4, CMTM8, CNKSR3, CNR1, CNTNAP1, CNTNAP3, COA8, COASY, COLGALT2, COMMD1, COMMD3, COX19, COX6C, CPE, CPO, CPSF4, CPVL, CPXM2, CRABP2, CRAT, CREB3L1, CREB5, CREM, CRYL1, CSTPP1, CTBS, CTDSP2, CTH, CTIF, CTSB, CTSH, CUTC, CYB561, CYB5D2, CYP2R1, CYP2U1, CYP4V2, CYRIA, CYTH1, DACT1, DAGLB, DAPK2, DBNDD2, DCAF10, DCUN1D2, DCUN1D4, DDB2, DDIT3, DDIT4, DECR1, DENND11, DENND1A, DENND2A, DENND3, DEPDC4, DEPP1, DEPTOR, DES, DGAT2, DGKA, DHRS12, DHRS7B, DHTKD1, DISP1, DLG3, DLK1, DMGDH, DNAH14, DNAJB2, DNAL1, DNALI1, DNASE1L1, DNASE2, DNHD1, DNMT3L, DNPH1, DOCK11, DOCK3, DPH5, DPPA3, DPY19L1, DPY19L4, DPYSL5, DRAM1, DRC9, DTD1, DTNB, DUS4L, DUSP14, DUSP22, DUSP8, DYNLT2B, E2F2, E2F5, EAF2, EBAG9, ECI1, EDNRA, EEF1AKMT1, EFHD1, EFS, EGFL6, EIF1B, EIF2S2, EIF4EBP1, EIF5, ELAC1, ELAPOR1, EME1, ENO2, EPB41L4A, EPHB2, EPHX2, EPHX3, EPM2A, EPOP, EPS15, EPS8, ERAP1, ERBB3, ERLIN1, ERMARD, ERP29, ERVH48-1, ESRP1, ETHE1, EXOSC8, EXTL1, F8, FAAH, FABP6, FAIM2, FAM107B, FAM114A2, FAM120C, FAM149B1, FAM161A, FAM171A2, FAM184A, FAM199X, FAM204A, FAM20A, FAM221A, FAM227B, FAM229B, FAM24B, FAM76A, FBXO16, FBXO4, FBXO48, FBXO8, FBXW4, FBXW8, FEZ1, FGD1, FGF11, FGF19, FGGY, FGL1, FHIT, FHOD3, FIBIN, FKBP1B, FKBP9, FLCN, FLYWCH2, FMNL3, FOCAD, FOXR2, FRAS1, FSAF1, FST, FSTL4, FUOM, FYN, FYTTD1, G0S2, GAA, GAB2, GABPB2, GABRE, GADD45G, GALC, GALNT12, GATAD1, GCC1, GCHFR, GDF15, GDPD1, GEM, GEMIN2, GET4, GFPT1, GFRA2, GFRA3, GINS2, GIP, GKAP1, GLB1L, GLI1, GMDS, GNAO1, GNAZ, GNG12, GNG7, GNPNAT1, GOLT1B, GPR50, GPRASP1, GPRASP3, GPT2, GRAMD1C, GREB1L, GRHL1, GRHL3, GSDMB, GSDME, GSTO2, GTF2IRD1, GXYLT2, GYPC, H1-10, H1-2, H1-3, H2AC14, H2AC4, H3C2, H4C12, H4C6, H6PD, HACD1, HAUS2, HAUS4, HAX1, HEBP1, HEMK1, HERPUD1, HERPUD2, HFM1, HHIP, HHIPL2, HIBADH, HINT2, HLA-A, HLA-B, HLA-C, HLA-G, HLCS, HMGCL, HNRNPA2B1, HOMER2, HORMAD1, HOXA2, HOXA7, HOXB2, HOXB3, HPS3, HRK, HS1BP3, HSCB, HSD17B14, HSD17B8, HTATIP2, HTR1D, HTRA1, ICA1, ICAM2, IDH2, IDNK, IFI30, IFITM1, IFT20, IFT22, IFT25, IFT38, IFT43, IFT46, IFTAP, IGLON5, IGSF21, IGSF3, IL10RB, IL13RA1, IL17RB, IL20RB, IMPA2, IMPACT, INHBE, INVS, IQCH, IRAK4, ITGA2B, ITGA5, JAM2, JDP2, JUN, KATNAL2, KCNG1, KCTD18, KDM6B, KDM7A, KDSR, KHK, KICS2, KIF17, KIF1A, KIF27, KIZ, KLF11, KLF6, KLHDC10, KLHDC9, KLHL12, KLHL24, KLHL27, KLRG1, KMT5A, KRCC1, KRTAP10-12, KRTCAP2, L1CAM, LACTB2, LAMA1, LAMB2, LAMP3, LAMTOR2, LARGE2, LARP6, LGALS1, LGALS3BP, LHPP, LINGO2, LIPA, LIPH, LMBRD2, LMO4, LONP1, LONRF1, LPGAT1, LPXN, LRATD2, LRFN3, LRIG3, LRRC23, LRRC8D, LRRN2, LSP1, LTO1, LY75, LYPLAL1, LYRM1, MAEL, MAL2, MANBA, MANSC1, MAOA, MAP3K15, MAPKAPK5, MAPRE3, MATCAP2, MDH1B, MDM4, MDP1, MED10, MED6, MEDAG, MEIOB, MEIOC, MEIS2, METTL25B, METTL6, MIA2, MICAL2, MID2, MIF4GD, MIGA1, MINDY4, MIPOL1, MKX, MLF1, MOCOS, MORN4, MPP1, MR1, MRC2, MRPL10, MRPL18, MRPL23, MRPL55, MRPL58, MSH5, MSRB2, MT1A, MT1E, MT1M, MTCP1, MTFR1, MTHFD2, MUTYH, MVB12A, MYCL, MYO3A, MYO5B, MYO5C, MYO6, MYOCD, MYOF, NCAN, NCBP2, NCOA1, NCOA7, NDRG4, NEDD4, NEK9, NFATC2, NFE2L1, NFE2L3, NFKB2, NFU1, NGDN, NHSL1, NIBAN1, NICN1, NID1, NID2, NIPAL2, NIPSNAP1, NIT1, NKAIN2, NKAP, NME5, NMRAL1, NOD1, NOTCH3, NOXRED1, NPAS2, NPL, NRIP3, NRN1, NRP1, NSMCE1, NSUN6, NSUN7, NT5C, NT5C3A, NT5M, NTAQ1, NUCB2, NUDT12, NUDT17, NUDT5, NUDT6, NUDT7, NUPR1, OARD1, OC90, OCIAD1, OCLN, ODAD2, ODAD4, OGFRL1, OLFM2, OPN3, OPTN, ORC5, OSCP1, OTUD7B, OXLD1, P2RX1, P2RX4, P4HA2, PAAF1, PABPC1L, PADI3, PAIP2B, PAK3, PALB2, PAPPA2, PARD3, PARP12, PARP16, PCBD1, PCBP3, PCBP4, PCED1A, PCK2, PCYOX1L, PDCD4, PDE8B, PDGFRL, PDLIM1, PDRG1, PECR, PELI1, PFKFB1, PGA3, PGA4, PGA5, PGLS, PHF21A, PHGDH, PHLDA1, PHYKPL, PI4K2B, PIGP, PIGV, PIGX, PIGY, PIGZ, PIH1D1, PIP5KL1, PKIA, PKN1, PKP2, PLAAT1, PLAAT3, PLAAT4, PLAC1, PLAU, PLCH1, PLD3, PLEKHA7, PLEKHG1, PLEKHG4, PLGRKT, PLIN2, PLP1, PLP2, PLXNA2, PLXNB2, PLXNC1, PM20D2, PMM1, PMVK, PNPLA4, PNPO, POFUT2, POLD4, POLI, POLR2I, POLR2J, POLR3GL, POPDC1, POPDC3, POU6F1, PPARA, PPIC, PPID, PPIL6, PPOX, PPP1R15A, PPP2R5C, PPP4R4, PRELID2, PRIM1, PRIMPOL, PRKAA2, PRKAB2, PRKAG1, PRKCB, PRKCH, PRMT3, PROCR, PRODH, PRPH, PRPSAP1, PRPSAP2, PRR16, PRSS8, PRTG, PRXL2A, PRXL2C, PSAT1, PSME1, PSME2, PSME3IP1, PSMG4, PSPH, PSTK, PTCH1, PTGIS, PTP4A3, PTPDC1, PTPN13, PTPRJ, PXDC1, PXK, PYCR1, PYCR2, PYGL, PYROXD1, QPCT, R3HDM2, RAB24, RAB28, RAB29, RAB37, RAB39B, RAB3C, RAB3D, RAB3IL1, RAB3IP, RAD17, RAD23A, RAD51, RAD51B, RAD51D, RALA, RALGPS2, RAMP2, RARRES2, RASEF, RASSF4, RBKS, RBP7, RCCD1, RCOR2, RDM1, REEP1, REEP2, REEP6, REG1A, RENBP, RET, RFC4, RFNG, RFXAP, RGMB, RGS16, RGS5, RHBDD1, RHBDD2, RHOBTB3, RHOF, RHOU, RILPL1, RILPL2, RIMS3, RIN2, RIPK2, RIPOR1, RMND5A, RNASET2, RNF122, RNF130, RNF144A, RNF157, RNF170, RNF182, RNF187, RNF213, RNF216, RNF32, RNF41, ROGDI, RP9, RPA3, RPL27, RPP25L, RPS12, RPS13, RPS25, RPS6KA2, RRAGC, RRAS, RREB1, RSPH3, RWDD2A, S100A11, S100A16, S100PBP, SAMD12, SAMD13, SANBR, SAR1B, SARNP, SAT2, SCAMP3, SCMH1, SCML1, SCN4A, SCP2, SCRN1, SCUBE2, SDC3, SDCCAG8, SDHAF4, SDK1, SEL1L, SEL1L3, SELENBP1, SELENOM, SEMA4A, SEPSECS, SERPINB1, SERPINB6, SERPINF1, SERPINI1, SESN2, SGCB, SGCG, SGK3, SGPL1, SGPP2, SGTB, SH2D2A, SH3BGRL2, SH3GLB1, SH3PXD2A, SHMT2, SHOX, SIL1, SIPA1L2, SIRPA, SIRT3, SKA1, SLC15A1, SLC16A13, SLC1A4, SLC22A5, SLC25A15, SLC25A16, SLC25A43, SLC27A2, SLC2A10, SLC33A2, SLC34A2, SLC35D4, SLC35F1, SLC37A3, SLC39A11, SLC39A14, SLC43A1, SLC47A1, SLC50A1, SLC5A9, SLC66A3, SLC6A15, SLC6A9, SLC7A1, SLC7A11, SLC7A3, SLC7A5, SLFN5, SLIT1, SLIT2, SLITRK2, SMAGP, SMARCAL1, SMCO4, SMIM14, SMIM19, SMOX, SMYD3, SNAPC1, SNAPC5, SNRPD2, SNTB1, SNX10, SNX24, SNX7, SOCS2, SOHLH2, SORCS1, SOX21, SP8, SPACA9, SPAG1, SPATA17, SPATA24, SPATA33, SPATA6, SPECC1L, SPG11, SPINK1, SPMIP5, SPRYD7, SPTLC2, SREBF1, SRPX, SRR, SSBP4, ST3GAL3, ST6GALNAC2, STC2, STK32A, STN1, STOX1, STPG1, STX16, STX17, STX8, STYXL1, SUCLG2, SULF2, SULT1C2, SULT2B1, SULT4A1, SUMF2, SURF1, SV2B, SVOPL, SWI5, SYCE2, SYN3, TAC1, TAC3, TACO1, TADA2A, TAF13, TAS2R4, TBC1D5, TBC1D8B, TBX15, TCEA1, TCEANC2, TCN2, TCP11L2, TCTN1, TDRKH, TENM2, TES, TESC, TFAP2C, TGDS, TGIF1, THAP1, THAP8, THBS4, THNSL1, THNSL2, THOC7, THPO, THRB, THTPA, TIAM2, TIMELESS, TIMM9, TIPRL, TM6SF1, TM6SF2, TMBIM1, TMC5, TMCC3, TMEM100, TMEM106B, TMEM106C, TMEM116, TMEM126A, TMEM141, TMEM154, TMEM17, TMEM186, TMEM192, TMEM243, TMEM255A, TMEM267, TMEM268, TMEM37, TMEM42, TMEM45A, TMEM54, TMEM62, TMEM88, TMPRSS11E, TMSB4X, TNFRSF10B, TOP1MT, TOR3A, TP53INP1, TPD52L1, TRAF5, TRAIP, TRAPPC2, TRAPPC6A, TRAPPC9, TRDMT1, TRIB3, TRIM44, TRIM45, TRIM60, TRIM8, TRMT10A, TRMT10B, TRPT1, TRPV1, TSC22D3, TSEN15, TSLIG1, TSPAN31, TSPAN33, TSPAN5, TSPAN7, TSSK3, TST, TSTD2, TTC39B, TTLL1, TTPAL, TTYH1, TUBE1, TUBG2, TXNDC17, TXNIP, TXNL4B, TXNRD3, UBXN1, UGGT2, ULBP1, ULK2, UNC119B, UNC5A, UNC93A, UPP1, UQCC2, USE1, USP40, UXT, VEGFA, VHL, VLDLR, VPS28, VPS35L, VPS37B, VPS8, WARS1, WASF1, WASF3, WASHC3, WDHD1, WDR25, WDR41, WDR45, WDR54, WHR1, WIPF1, WIPI1, WNT5A, WSCD1, WWC3, XBP1, XK, XPOT, XRCC3, XYLT1, YAF2, YBEY, YBX2, YEATS4, YKT6, ZBTB38, ZC3H12B, ZC3H6, ZC3H8, ZDHHC4, ZFAND1, ZFAND2A, ZFAND3, ZFP2, ZFP62, ZFP90, ZFYVE9, ZIC2, ZMAT3, ZMYND12, ZNF18, ZNF185, ZNF239, ZNF32, ZNF391, ZNF487, ZNF501, ZNF518B, ZNF521, ZNF528, ZNF543, ZNF558, ZNF585B, ZNF623, ZNF625, ZNF75D, ZP3, ZYG11A
Column: oncotarget-05-6338-s004.xlsx-siRNF2_increased_expression-Gene_ID
Caption: microarray analysis was performed as described in [45]. Differentially expressed genes are listed in **Supplementary Table 3**

Genes (1082): A2M, AASS, ABHD17A, ACAD8, ACADM, ACER3, ACSL4, ACTG2, ACVR1C, ADAM10, ADAMTS1, ADGRL3, AGL, AHCTF1, AHI1, AHR, AK4, AKAP9, AKNAD1, ALCAM, ALDH16A1, ALG8, AMD1, ANKAR, ANKRD12, ANKRD26, ANKRD36, ANKRD36B, ANKRD49, ANKRD50, ANLN, ANP32E, ANXA1, ANXA3, AP1S3, APC, ARHGAP11A, ARHGAP18, ARHGAP24, ARHGAP29, ARHGAP42, ARHGAP5, ARHGEF12, ARHGEF5, ARID4A, ARID4B, ARL13B, ARL5A, ARL5B, ARL6, ASCC3, ASPM, ATAD2, ATAD2B, ATAD5, ATF1, ATF7IP, ATM, ATOSA, ATP11C, ATP2B1, ATP6V1C1, ATP6V1D, ATRNL1, ATRX, AZI2, B3GALT1, B3GNT5, BAG2, BAZ1A, BAZ2B, BCLAF1, BDP1, BLM, BLTP3B, BLZF1, BMPR2, BNC2, BOD1L1, BOK, BPTF, BRCA2, BRCC3, BRD10, BRIP1, BUB1, BUB1B, C12orf60, C1GALT1, C1S, C2CD3, C2CD5, C2orf69, CALB1, CALD1, CALHM5, CAMK2D, CAMSAP2, CAPZA1, CAPZA2, CARD6, CARNMT1, CASD1, CASP8AP2, CCAR1, CCDC112, CCDC138, CCDC150, CCDC171, CCDC18, CCDC181, CCDC186, CCDC32, CCDC66, CCDC77, CCDC82, CCDC88A, CCNE2, CCP110, CD163L1, CD1D, CD2AP, CD36, CDC14A, CDC5L, CDCA2, CDCP1, CDH10, CDH6, CDKL2, CDKL5, CDX4, CEBPZ, CENPC, CENPE, CENPF, CENPI, CENPK, CENPQ, CEP128, CEP135, CEP152, CEP162, CEP170, CEP290, CEP295, CEP350, CEP57, CEP70, CEP78, CEP83, CEP85L, CEP97, CERS6, CHD1, CHD9, CHIC1, CHML, CHMP2B, CHORDC1, CILK1, CIP2A, CIRSR, CKAP2L, CLDND1, CLEC6A, CLIP1, CLK1, CLK4, CLSPN, CMKLR2, CNKSR2, CNOT4, CNTLN, CNTN1, CNTRL, COBLL1, COL4A5, COPS2, COPS4, CP, CPAP, CPLANE1, CREB1, CRISPLD1, CRYZ, CSRNP3, CUL5, CWC22, CWC27, CWF19L2, CXADR, CXCL11, CXCR4, CYP7B1, DAAM1, DAB2, DCK, DCLK1, DCUN1D1, DDAH1, DDHD1, DDIAS, DDX10, DDX18, DDX46, DEDD2, DEPDC1, DHCR7, DHX29, DIAPH3, DICER1, DIPK1B, DIPK2A, DIS3, DLAT, DLGAP5, DMXL2, DNA2, DNAJA1, DNAJB14, DNAJC10, DNAJC2, DNAJC25, DNAJC3, DNM3, DNMT3B, DNTTIP2, DPP4, DPP9, DST, DTNA, DUSP6, DYNC1I2, DYNC2H1, DZIP3, ECHDC1, ECT2, EDIL3, EDNRB, EEA1, EED, EGR1, EHBP1, EIF1AX, EIF2A, EIF2AK2, EIF3J, EIF5B, ELAVL2, ELOVL6, EMB, EMC2, EMSY, ENC1, ENOX1, ENPP5, ENTREP1, EOGT, EPCAM, EPHA7, EPM2AIP1, ERBIN, ERCC6L, ERGIC2, ERV3-1, ESCO1, ESCO2, ESF1, ETAA1, ETNK1, ETS1, EXPH5, FAAH2, FAM111B, FAM117B, FAM124A, FAM133B, FAM135A, FAM169A, FAM171B, FANCB, FANCM, FAR1, FASTKD1, FASTKD2, FAT4, FER, FGF12, FGF2, FGFR1OP2, FIGN, FLI1, FLT1, FNBP1L, FOS, FOXB2, FOXN2, FRS2, FRYL, FSIP2, FUT4, FZD2, G2E3, GABBR1, GABPA, GABRA5, GALNT1, GALNT7, GALR2, GCC2, GCFC2, GCNT2, GEN1, GJA1, GLRA2, GLS, GLT8D2, GNAQ, GOLGB1, GOLIM4, GPATCH2L, GPC6, GPM6A, GPR21, GRB14, GRIA1, GRIP1, GRPR, GRWD1, GUCY2C, GULP1, HACD3, HAPLN1, HAS3, HAUS6, HCCS, HCFC1, HCFC2, HDAC8, HDX, HELLS, HES1, HIBCH, HIVEP1, HJURP, HLA-DQB1, HLA-DRA, HLTF, HMGCS1, HMGN5, HMMR, HNRNPA0, HOOK1, HPGD, HSP90AA1, HSP90B1, HSPA13, HSPA1A, HSPA1B, HSPA8, HSPH1, HTR7, HYCC2, HYLS1, ICE1, ICE2, ID3, IDI1, IER3, IFT74, IFT80, IL13RA2, IL1RAPL1, IL6ST, INCENP, INO80D, INSIG1, INTS6, INTS6L, IQGAP1, IQGAP2, IQSEC2, ITGB1BP2, ITM2A, ITPR2, ITPRID2, ITSN2, JADE2, JAKMIP2, JKAMP, JMJD1C, JRKL, KBTBD3, KBTBD8, KCNA6, KCND2, KCNH8, KCNMB3, KCNRG, KCTD7, KDR, KIAA0586, KIAA1586, KIAA2013, KIF11, KIF14, KIF15, KIF18A, KIF20A, KIF20B, KIF21A, KIF23, KIF5B, KIFBP, KITLG, KLHL4, KLHL42, KMT2A, KMT2E, KNL1, KPNA5, KRR1, KTN1, L1TD1, L3MBTL3, LACTB, LAMP5, LANCL1, LARP4, LCORL, LEMD3, LEO1, LHFPL1, LHFPL6, LIG4, LIN28B, LIN7A, LIN7C, LIN9, LIPN, LMAN1, LMBRD1, LMO3, LPAR4, LRRC17, LRRC49, LRRC58, LRRCC1, LRRN3, LRRTM3, LRRTM4, LSM3, LTN1, LTV1, LUC7L3, LXN, LY6G5B, LYSMD3, LYVE1, MAD2L1, MAGI3, MAGOHB, MAML2, MANEA, MANEAL, MAP1A, MAP2, MAP3K2, MAP3K20, MAP9, MAPK6, MARS2, MAS1, MAT2A, MAT2B, MATR3, MBNL1, MCOLN3, MCTP2, MDGA2, MDM2, MED17, MEF2C, METAP2, METTL14, METTL18, MIDN, MIER1, MIER3, MINDY2, MIS18BP1, MKI67, MLF2, MLLT11, MME, MNS1, MOB1A, MOB1B, MOB4, MORC3, MPHOSPH10, MPPED2, MRE11, MRPL36, MS4A3, MSANTD4, MSH2, MSMO1, MTERF1, MTHFR, MTREX, MVK, MYB, MYD88, MYNN, MYO1B, MYSM1, N4BP2, N4BP2L2, NAA15, NAA16, NAALAD2, NAB2, NAP1L2, NAP1L3, NBEAL1, NBN, NCAPG, NCDN, NCK2, NDC80, NDUFA5, NDUFB3, NEB, NECAB1, NECTIN3, NEDD1, NEK7, NEMF, NETO2, NEXN, NFIB, NFYA, NIFK, NIPAL1, NIPBL, NKTR, NLGN1, NLGN4X, NOC3L, NOL8, NOP58, NOVA1, NPAT, NR1D2, NR4A2, NRG4, NRIP1, NRK, NSRP1, NTS, NUF2, OBI1, ODF2L, ODR4, OFD1, OPA1, OR2B6, OR52A1, OR56A4, ORC3, ORC4, OSBPL8, OTUD6B, OXTR, PANX1, PAQR3, PARM1, PARP14, PARP9, PARPBP, PAXBP1, PCDH11X, PCDH11Y, PCDH18, PCDH7, PCDHB2, PCDHB3, PCF11, PCM1, PCNP, PCSK5, PDE12, PDGFD, PDZD2, PDZD4, PEG10, PEX10, PGAP1, PGM2L1, PHC3, PHF14, PHF3, PHF6, PHIP, PHTF2, PHYHIPL, PIAS1, PIAS2, PIBF1, PIK3C2A, PIK3CA, PIK3R1, PIP5K1B, PKN2, PLAG1, PLCB1, PLCL2, PLEKHA5, PLEKHG3, PLIN3, PLK4, PLXDC2, PMS1, PNISR, PNN, PNPLA8, PNRC2, POLK, POLQ, POLR1F, POLR3G, POSTN, POU2F1, PPIG, PPIL4, PPIP5K2, PPME1, PPP1R12A, PPP1R16B, PPP1R2, PPP4R2, PPP4R3B, PPT2, PRDM10, PREX2, PRNP, PRP4K, PRPF38B, PRPF39, PRPF40A, PSG8, PSIP1, PTAR1, PTPA, PTPRZ1, PUM3, PUS10, PUS7L, QSER1, QTMAN, RAB11FIP2, RAB23, RAB25, RAB30, RAB3A, RABGEF1, RAD18, RAD50, RAD51AP1, RAD54B, RAI14, RANBP2, RANBP6, RAPGEF6, RASL11B, RB1CC1, RBAK, RBBP6, RBIS, RBM25, RBM26, RBM27, RBM41, RBMS3, RC3H1, RDH11, RECQL, REEP5, REL, RESF1, REV3L, RFTN2, RFX7, RGPD1, RGPD3, RGPD4, RGPD5, RGPD6, RICTOR, RIF1, RIGI, RIMS2, RIOK2, RIPOR2, RLIG1, RMDN2, RMDN3, RND3, RNF111, RNF2, RNF217, RNF6, RNLS, RO60, ROCK1, ROCK2, ROMO1, RPAP2, RPAP3, RPE, RPGRIP1L, RPL27A, RRM2B, RSF1, RSKR, RTKN2, RUFY2, RYR2, RYR3, SACK1B, SACM1L, SACS, SASS6, SATB2, SBDS, SBNO1, SC5D, SCAF11, SCFD2, SCG3, SCLT1, SCOC, SDCBP, SDHD, SEC24B, SEC62, SECISBP2L, SEMA3A, SEMA3D, SEMA7A, SEMG1, SENP6, SENP7, SERTAD4, SETX, SGMS2, SGO2, SH3BGRL, SHC3, SHOC2, SHPRH, SIGLEC16, SKIC3, SKIL, SKP2, SLC16A10, SLC16A9, SLC19A2, SLC22A23, SLC22A3, SLC25A19, SLC25A46, SLC39A10, SLC39A8, SLC41A1, SLC8A1, SLC9A7, SLCO3A1, SLCO4C1, SLK, SLMAP, SLTM, SLU7, SMARCA5, SMARCAD1, SMC2, SMC3, SMC4, SMC5, SMC6, SMCHD1, SNAPC3, SNX2, SNX4, SORBS2, SOS1, SOX4, SPART, SPATS2L, SPDL1, SPIN4, SPOPL, SPRY4, SREK1, SREK1IP1, SRFBP1, SRSF11, SSB, ST6GALNAC3, STAG1, STAG2, STARD4, STK26, STRN3, STS, STXBP3, STXBP4, SUCLA2, SUCO, SUFU, SUZ12, SVIP, SYDE2, SYNE2, SYNJ1, TAB3, TANK, TARS3, TAS2R10, TAS2R13, TAS2R14, TAS2R19, TAS2R20, TAS2R31, TAS2R43, TAS2R45, TAS2R46, TAS2R50, TAX1BP1, TBC1D32, TBK1, TCEAL9, TCERG1, TDRP, TENM1, TENT4B, TENT5C, TERF1, TET2, TEX15, TEX9, TFAM, TFPI, TFPI2, TFRC, TGFBR2, THBS1, THBS2, THOC1, THOC2, THUMPD1, THY1, THYN1, TICRR, TLK1, TM4SF18, TMED5, TMEM115, TMEM123, TMEM263, TMEM87A, TMF1, TMLHE, TMPPE, TMTC3, TNFAIP6, TNFRSF11A, TNMD, TOP2A, TOP2B, TOPORS, TPMT, TPR, TRAPPC13, TRERF1, TRIM13, TRIM22, TRIM5, TRIOBP, TRIP11, TRMT10C, TRPM7, TSLIG2, TSLIG3A, TSLIG3B, TSPAN12, TTC14, TTC21B, TTC3, TTK, TUT7, TWF1, TYW1, TYW1B, TYW3, TYW5, U2SURP, UACA, UBA6, UBE2W, UBE3A, UBQLN2, UBR1, UBR3, UFL1, UGT8, UIMC1, ULBP3, UNC5D, UPF2, UPF3B, UQCRB, USP15, USP16, USP34, USP44, USP47, USP51, USP53, USP8, USPL1, VAMP1, VCAN, VCPIP1, VGLL3, VPS13A, VPS13C, VRK1, VRTN, VSNL1, WASHC4, WDR75, WDR89, WNK1, WRN, XKR8, XRN1, YTHDC1, YTHDF3, YWHAG, ZBED5, ZBTB33, ZBTB41, ZC3H12C, ZC3H13, ZC3H15, ZDBF2, ZDHHC20, ZEB1, ZFC3H1, ZFP14, ZFP30, ZFP37, ZFP82, ZFX, ZFYVE16, ZGRF1, ZHX1, ZMYM1, ZMYM2, ZNF100, ZNF107, ZNF117, ZNF121, ZNF138, ZNF141, ZNF142, ZNF143, ZNF146, ZNF165, ZNF17, ZNF175, ZNF181, ZNF184, ZNF195, ZNF215, ZNF24, ZNF248, ZNF253, ZNF254, ZNF257, ZNF260, ZNF267, ZNF268, ZNF273, ZNF277, ZNF28, ZNF281, ZNF292, ZNF302, ZNF33A, ZNF350, ZNF37A, ZNF420, ZNF43, ZNF430, ZNF431, ZNF440, ZNF442, ZNF468, ZNF480, ZNF483, ZNF484, ZNF486, ZNF492, ZNF493, ZNF506, ZNF510, ZNF518A, ZNF519, ZNF525, ZNF566, ZNF567, ZNF569, ZNF595, ZNF614, ZNF615, ZNF624, ZNF638, ZNF644, ZNF654, ZNF660, ZNF675, ZNF677, ZNF678, ZNF680, ZNF681, ZNF682, ZNF684, ZNF69, ZNF701, ZNF708, ZNF711, ZNF714, ZNF721, ZNF724, ZNF737, ZNF74, ZNF761, ZNF782, ZNF791, ZNF793, ZNF799, ZNF800, ZNF808, ZNF81, ZNF813, ZNF816, ZNF823, ZNF829, ZNF83, ZNF84, ZNF841, ZNF845, ZNF85, ZNF860, ZNF879, ZNF91, ZNF92, ZNF93, ZNF98, ZNF99, ZNFX1, ZRANB2, ZSCAN10, ZSWIM1, ZUP1, ZWILCH, ZXDB, ZZZ3
Column: oncotarget-05-6338-s004.xlsx-siEED_RNF2_decreased_expression-Gene_ID
Caption: microarray analysis was performed as described in [45]. Differentially expressed genes are listed in **Supplementary Table 3**

Genes (1004): AARS1, ABAT, ABCA1, ABCB6, ABR, ACAD10, ACAD11, ACSF2, ACSL1, ACY1, ADA, ADAM15, ADAT1, ADCYAP1R1, ADGRD1, ADHFE1, ADM2, ADPRM, AGA, AGBL4, AGMO, AGO4, AHNAK2, AIF1L, AKAP3, AKIP1, AKIRIN2, AKNA, ALDH1L2, ALKBH2, ALKBH3, ALPK1, ALPL, ALYREF, AMBN, AMFR, AMN1, AMOT, AMPD3, ANAPC16, ANGPTL2, ANKRD11, ANKRD27, ANKS6, ANP32B, ANXA9, AOX1, AP2A2, AP2S1, APBB1, APCDD1, APLF, APOBEC3B, APOBEC3C, APOBEC3G, APOC1, APPL2, APRT, ARAP3, ARGFX, ARHGAP25, ARHGAP31, ARHGAP45, ARHGAP9, ARHGEF6, ARK2C, ARL3, ARL4A, ARL4D, ARRB2, ARSG, ASB13, ASNS, ASS1, ATF3, ATF5, ATP1A2, ATP5MK, ATP6V0B, B4GALT1, BACE1, BAIAP2L1, BBS2, BCAS3, BCKDK, BEST1, BEX1, BEX2, BFSP1, BGN, BICRAL, BLMH, BLTP3A, BLVRB, BMAL1, BMI1, BOD1, BOLA1, BOLA3, BRD3, BRI3, BST2, BUD31, C15orf61, C17orf75, C19orf73, C1RL, C1orf21, C1orf74, C20orf96, C3, C3orf70, C4orf36, C6orf52, C6orf89, C7orf25, C8orf33, CACNB3, CALB2, CALCOCO2, CAMK2G, CAMLG, CAND2, CAPN2, CAPN6, CBX4, CC2D1A, CCDC167, CCDC169, CCDC59, CCL26, CCM2, CCND2, CD74, CD99L2, CDC42EP1, CDC42EP4, CDHR1, CDK18, CDK5RAP3, CDKN2A, CDPF1, CEBPB, CEBPG, CELF5, CENPA, CENPH, CENPV, CEP19, CEP41, CERCAM, CES3, CFAP263, CHAC1, CHD3, CHEK2, CHMP2A, CHMP6, CHN2, CHRFAM7A, CHRNB1, CIRBP, CLDN16, CLGN, CLMN, CLTCL1, CLYBL, CMTM4, CMTM8, CNIH2, CNKSR3, CNR1, CNTNAP1, CNTNAP3, COA8, COASY, COL4A1, COLGALT2, COMMD1, COMMD3, COX15, COX19, COX6C, COXFA4, CPE, CPLANE2, CPSF4, CPVL, CRABP2, CRAT, CREB3L1, CREM, CRYL1, CST3, CSTPP1, CTDSP2, CTH, CTSB, CTSH, CUEDC2, CUTA, CUTC, CYB5R1, CYP26A1, CYP2R1, CYP2U1, CYP4V2, CYRIA, CYTH1, DACT2, DAGLB, DALRD3, DARS2, DBNDD2, DCAF10, DCHS1, DCUN1D2, DDB2, DDIT3, DDIT4, DEF8, DEFB126, DENND3, DEPP1, DEPTOR, DGAT2, DHRS3, DHTKD1, DISP1, DLG3, DLK1, DNAL1, DNALI1, DNASE1L1, DNASE2, DNM1, DNMT3L, DNPH1, DPH5, DPPA3, DPYSL5, DRD5, DTD1, DUSP22, E2F2, E2F5, ECI1, EDNRA, EEF1A2, EEF1AKMT1, EFHD1, EFS, EIF1B, EIF3K, EIF4EBP1, ELAC1, ELAPOR1, EME1, EMP3, ENO2, EPHB2, EPHX2, EPHX3, EPOP, ERLIN1, ERMARD, ERP29, ERVH48-1, ETHE1, EXOSC8, EXTL1, F3, F8, FAAH, FABP6, FAHD2A, FAM107B, FAM120C, FAM149B1, FAM171A2, FAM20A, FAM221A, FAM229B, FAM24B, FAM76A, FBLN1, FBXO16, FBXO4, FBXW8, FERMT1, FEZ1, FGD1, FGF11, FGFBP3, FGGY, FGL1, FHOD3, FIGNL2, FITM2, FJX1, FKBP1B, FKBP9, FLCN, FMNL3, FOCAD, FOXK1, FOXR2, FST, FSTL4, FXYD6, FYN, G0S2, GAA, GAB2, GABPB2, GABRE, GADD45G, GAGE12B, GALC, GALNT12, GALNT6, GAS6, GCC1, GCHFR, GDF15, GDPD1, GEM, GET4, GFRA2, GINS2, GIP, GLB1L, GLI1, GLIPR2, GLT1D1, GNAO1, GNAZ, GNG7, GNPNAT1, GPR50, GPT2, GPX8, GRAP, GRB10, GREB1L, GRHL1, GRHL3, GRTP1, GSDMB, GSDME, GSTO2, GTF2IRD1, GTF3A, GYPC, H1-10, H1-2, H1-3, H2AC14, H2AC4, H2BC15, H2BC5, H3C11, H3C2, H4C11, H4C12, H4C2, H4C6, H6PD, HACD1, HADH, HAUS2, HAUS4, HAX1, HEBP1, HEMK1, HERPUD1, HERPUD2, HHIP, HHIPL2, HIBADH, HILPDA, HINT2, HLA-A, HLA-B, HLA-C, HLA-G, HLCS, HMGCL, HOMER2, HORMAD1, HOXA7, HOXB2, HOXB3, HPS3, HS1BP3, HS3ST3B1, HSCB, HSD17B8, HSPB1, HSPG2, HTATIP2, HTR1D, HYI, IARS2, ICA1, IDH2, IDNK, IDO1, IFI30, IFITM1, IFT20, IFT22, IFT43, IFTAP, IGFBP5, IGFBPL1, IGLON5, IGSF3, IL10RB, IL13RA1, IMPA2, IMPACT, IMPDH2, ING4, INHBE, INPP5F, INTS15, ITGA2B, ITGA5, ITGB4, JDP2, KAT5, KCNG1, KCNK12, KCNN1, KCTD15, KCTD18, KDM6B, KHK, KICS2, KIF17, KIF9, KLF11, KLF15, KLF4, KLF6, KLHDC10, KLHDC9, KLHL12, KLHL24, KLRG1, KMT5A, KRCC1, KRTAP10-12, LAMA1, LAMP3, LAMTOR2, LARGE2, LARP6, LEFTY2, LEMD2, LGALS1, LGALS3BP, LIPA, LIPH, LIPT2, LMO4, LONP1, LONRF1, LPAR3, LPGAT1, LPIN1, LRATD2, LRFN3, LRRC20, LRRC23, LRRC8D, LSP1, LYRM1, LZTR1, MAEL, MAL2, MAOA, MAPK8IP1, MAPKAPK5, MAPRE3, MATCAP2, MBD3L2, MBD3L3, MBD3L5, MED10, MED12, MED18, MED6, MEDAG, MEIOB, MEIS2, METTL6, MIF4GD, MINDY4, MKS1, MKX, MLF1, MOCOS, MORN4, MPP1, MRC2, MRPL10, MRPL23, MRPL28, MRPL58, MRPS24, MSI1, MSRB2, MT1A, MT1E, MTCL2, MTHFD2, MVB12A, MYCL, MYO5B, MYOF, NATD1, NAXE, NDRG4, NDUFA1, NDUFA8, NDUFAB1, NDUFB10, NEK9, NFE2L1, NFIL3, NFKB2, NGDN, NHSL1, NIBAN1, NICN1, NIPAL2, NIPSNAP1, NLRP12, NLRP7, NMB, NMRAL1, NOD1, NOTCH3, NOXRED1, NRIP3, NRN1, NRP1, NSMCE1, NSUN7, NT5C, NTAQ1, NUCB1, NUDCD3, NUDT17, NUDT5, NUDT7, NUP93, NUPR1, OARD1, OC90, OCEL1, ODAD4, OLFM2, OLIG3, OPN3, OR6K6, OSCP1, P2RX1, P2RX4, P4HA2, PAAF1, PADI3, PAIP2B, PAK3, PAN2, PARD3, PARP12, PARP16, PCBD1, PCBP3, PCBP4, PCK2, PCYOX1L, PDAP1, PDE6G, PDE8B, PDGFRL, PDIA5, PDLIM1, PDRG1, PECR, PFDN5, PGA3, PGA4, PGA5, PGLS, PHGDH, PHYKPL, PIGP, PIGV, PIGX, PIGY, PIGZ, PIH1D1, PIR, PKDCC, PKIA, PKN1, PKP2, PLAAT1, PLAAT3, PLAAT4, PLAC1, PLAU, PLCXD1, PLEKHA7, PLEKHG1, PLEKHG4, PLEKHO1, PLIN2, PLP2, PLPPR2, PLXNB2, PLXNC1, PMM1, PMS2, PMVK, PNPLA3, PNPLA4, PNPO, POFUT2, POLA2, POLD4, POLR2I, POLR2J, POPDC3, POU6F1, PPDPF, PPFIBP2, PPIC, PPIL6, PPM1N, PPOX, PPP1R14A, PPP1R15A, PPP1R3B, PPP2R5C, PRAMEF13, PRIM1, PRKAG1, PRKCH, PROCR, PRODH, PRPSAP1, PRPSAP2, PRSS8, PRTFDC1, PRXL2A, PRXL2C, PSAT1, PSMA6, PSMB6, PSMD9, PSME1, PSME2, PSMG3, PSMG4, PSPH, PSTK, PTCH1, PTCH2, PTGIS, PTK2B, PTPDC1, PTPRJ, PXDC1, PXK, PXMP2, PYCR1, PYCR2, PYGL, QPCT, RAB15, RAB24, RAB29, RAB39B, RAB3D, RAD23A, RAD51, RAE1, RALGAPA2, RAP1GAP2, RAP2B, RARRES2, RASD1, RASSF4, RBKS, RCCD1, RCOR2, RDH10, RDM1, REEP1, REEP2, REEP6, REG1A, RENBP, RET, RFC2, RFNG, RFT1, RGMA, RGMB, RGS16, RHBDD1, RHBDD2, RHEBL1, RHOBTB3, RHOF, RIMS3, RIN2, RMI2, RMND5A, RNASEH2A, RNASET2, RND1, RNF122, RNF130, RNF144A, RNF157, RNF170, RNF187, RNF213, RNF216, RNF41, RNFT2, ROGDI, ROR2, RP9, RPA2, RPA3, RPL21, RPL27, RPL29, RPP25L, RPS12, RPS13, RPS25, RPS29, RPS3A, RPS6KA2, RRAGC, RRAS, RREB1, RUVBL1, S100A11, S100A16, S100PBP, SAR1B, SAT2, SCAMP3, SCD, SCMH1, SCN4A, SCRN1, SCUBE2, SDC3, SDHAF4, SDK1, SELENBP1, SELENOM, SEMA4A, SEPSECS, SERPINB1, SERPINF1, SESN2, SGCG, SGK3, SGPL1, SH2D2A, SH3BGRL2, SH3PXD2A, SHMT2, SHOX, SIMC1, SIRPA, SIRT3, SKA1, SLC13A4, SLC16A13, SLC16A14, SLC1A4, SLC22A5, SLC25A15, SLC25A16, SLC33A2, SLC34A2, SLC35D4, SLC35F1, SLC37A3, SLC39A11, SLC43A1, SLC47A1, SLC50A1, SLC5A9, SLC66A3, SLC6A9, SLC7A1, SLC7A11, SLC7A2, SLC7A3, SLC7A5, SLIT1, SLITRK2, SMAGP, SMARCAL1, SMIM11, SMIM14, SMIM19, SMIM7, SMOX, SMUG1, SMYD3, SNAPC5, SNRPC, SNRPD2, SNRPD3, SNX15, SNX24, SOHLH2, SORCS1, SOX21, SP8, SPA17, SPACA9, SPATA33, SPINK1, SPMIP5, SPTLC2, SREBF1, SRPX, SSBP4, SSU72, ST3GAL3, ST6GALNAC2, ST6GALNAC6, STC2, STK32A, STMN2, STN1, STOX1, STPG1, STX16, STX17, STX1B, STX8, STYXL1, SULF2, SULT4A1, SUMF2, SURF1, SV2B, SYCE2, SYN3, TAC1, TAC3, TACO1, TADA2A, TAF13, TANGO6, TBC1D1, TBC1D5, TBX15, TCN2, TCTN1, TDRKH, TENM2, TES, TESC, TET3, TFAP2C, TGIF1, THAP8, THBS4, THNSL2, THPO, THRB, TIAM2, TIMELESS, TM6SF2, TMBIM1, TMC5, TMCC3, TMED3, TMEM106C, TMEM116, TMEM126A, TMEM141, TMEM154, TMEM17, TMEM186, TMEM192, TMEM203, TMEM222, TMEM255A, TMEM258, TMEM267, TMEM268, TMEM37, TMEM42, TMEM54, TMEM62, TMEM88, TMPRSS11E, TMSB15A, TMSB15B, TMSB4X, TNFRSF10B, TNNT1, TOP1MT, TOR3A, TP53INP1, TRAIP, TRAPPC2, TRAPPC6A, TRIB3, TRIM16, TRIM44, TRIM45, TRIM60, TRIP10, TRMT10B, TRPV1, TSC22D3, TSEN15, TSPAN18, TSPAN31, TSPAN33, TSPAN7, TST, TSTD2, TTLL1, TTPAL, TUBE1, TUBG2, TUFM, TXNDC17, TXNIP, TXNL4B, UBE2I, UBXN1, ULBP1, ULK2, UNC119B, UNC5A, UPP1, UQCC2, USE1, UXT, VEGFA, VHL, VIPR2, VLDLR, VPS35L, VPS37B, WARS1, WASF1, WASF3, WDR25, WDR45, WDR54, WIPF1, WIPI1, WNT5A, WSCD1, WWC3, XK, XPOT, XTBD1, XYLT1, YBEY, YBX2, YKT6, YPEL1, YPEL2, ZBTB38, ZC3H10, ZC3H6, ZDHHC1, ZDHHC4, ZFAND1, ZFAND2A, ZFAND3, ZMYND12, ZNF18, ZNF239, ZNF32, ZNF512, ZNF521, ZNF543, ZNF687, ZP3, ZYG11A
Column: oncotarget-05-6338-s004.xlsx-siEED_RNF2_increased_expression-Gene_ID
Caption: microarray analysis was performed as described in [45]. Differentially expressed genes are listed in **Supplementary Table 3**

Paper: PMC4171634 (part 2 of 7)
